Gene lists read by software from the paper's tables and supplementary files (Rummagene). Names were converted to human gene symbols, whatever the organism studied; row order is not kept.

Genes (5): APOE, CRP, HNF1A, IL6R, LEPR
Column: fgene-09-00657.nxml--Locus
Caption: SNPs of five genetic loci were significantly associated with CRP (P-value < 5 × **1**)  Associations of genetic variants of CRP with T2DMLEPRIL6RCRPHNF1AAPOE

Paper: PMC6306438
